Paper: PMC7966706
Gene lists read by software from the paper's tables and supplementary files (Rummagene). Names were converted to human gene symbols, whatever the organism studied; row order is not kept.

Column: DataSheet_1.xlsx-UP-GSE5099_CLASSICAL_M1_VS_ALTERNATIVE_M2_MACROPHAGE_UP
Caption: No overlapped genes were detected and a total of 382 genes were retrieved ( **Table S1**)  The MRGs from Molecular Signatures Database v7.1 (MSigDB)  Click here for additional data file
Genes (189): SEMA3A, TXK, KISS1R, PGAP1, AP3M2, NELL2, EIF3K, RGS19, AUTS2, COX7C, FUCA1, RPL13A, PDE4B, RASSF2, PAG1, AREL1, EPB41, APRT, EPSTI1, PNP, S1PR1, LPIN1, ACAA1, SPIN3, PYHIN1, NFKBIA, LIPA, RPS6KA3, CFP, RASA3, PFDN5, IL4R, DOCK9, EEF1G, ADD3, BACC1, TRIM69, GIMAP2, COTL1, SFMBT2, HEBP1, ZFAND6, TUBA4A, MPZL3, TMEM128, RPL7A, ESYT1, SAMHD1, LITAF, LPIN2, RGS16, SEMA4C, RPL30, FOXO1, RPL9, ANK3, IL12RB1, TSPAN14, LRIG1, RPS18, RSAD2, EIF4E2, E4F1, S100A6, BTN3A3, IL27RA, SUSD3, RNF213, RPLP2, CCR7, RPL17, NOG, CTSL, NOP53, GYPC, IMPACT, NMRK1, SPATA13, S100B, PLEKHO1, PARP11, UPP1, POLR3E, ARHGAP45, TRMT10C, LRRC8C, FBXO34, ZNF229, ARID5A, PANK4, BMS1, MAF, CIB1, CNIH4, CD27, ERMAP, KDM7A, ADAMTS6, BIN1, RPS19, COL1A2, LRRC8D, NKIRAS1, PLAC8, PABPC1, TPP2, RPS15A, KIAA0513, ATP10A, PUS1, DEF8, GBP4, DPH5, LTA, IKZF4, P4HA1, RPL32, LFNG, INPP4B, CD55, MFNG, YTHDC2, LAMP3, RPL29, ZNF16, GIMAP8, FYB1, APOL3, SMIM20, HCFC2, ELMO1, PSME2, ZNF883, PRORP, TES, GPA33, RIMS4, RLN1, SLA2, LRRN3, RPL6, EEF2, SQOR, ERAP2, RPL12, FLNA, BTG1, CBLB, STIM2, CEPT1, MGAT1, RPS10, LDLRAP1, C11orf21, SPON1, HLA-B, CD200R1, ZNFX1, RPL13, RPL31, FXN, MLLT3, CNOT11, GGT1, BAG3, CD48, ANXA6, GNL3, SMURF2, RGS1, EIF3F, ZNF302, GMPPA, GPR155, NPAS2, HLA-G, RPLP1, MPP7, UBALD2, PLEKHA2, IFIH1, CTSZ, FBLN7, TLK1, CERS2, ATP8B2, TOMM5, CAPN2, FOXP1

Column: DataSheet_1.xlsx-DN-GSE5099_CLASSICAL_M1_VS_ALTERNATIVE_M2_MACROPHAGE_DN
Caption: No overlapped genes were detected and a total of 382 genes were retrieved ( **Table S1**)  The MRGs from Molecular Signatures Database v7.1 (MSigDB)  Click here for additional data file
Genes (169): GNAQ, GNA15, DNAI3, POU3F4, GXYLT2, SP4, DST, TFPI, RNFT2, CD1D, HPSE2, ZBTB44, IL4, RGMA, CORIN, CDK6, HTR2A, DDX5, CALHM5, MSI2, ELAVL4, R3HDM2, CHSY1, GJC1, ETV5, GALNT7, PKN2, AEBP1, LYST, IFT81, EPM2AIP1, ADGRB2, SLC44A5, EVC2, CHRNA4, DEPDC7, NEK2, CFAP74, CCDC83, PPEF1, CD79B, LMO2, TSPYL4, CUBN, ECT2, PCMT1, HHIP, H2BW2, SPCS2, TNFRSF21, CDSN, KDM5D, LDLRAD3, LILRA5, UBE2J1, FZD1, CEP97, LRRN1, CD300A, KIF23, OR2F1, RTN4, PTGDR2, SYCE1, SOX4, HOXA7, PTGS1, GALNT2, SIRAL2, HOXA9, HOXA10, GARIN3, CCDC144A, INPP5B, SH2D1A, HNRNPK, PHLPP1, PHACTR1, CHRNA3, RUBCNL, FCGR2C, CCNJ, AKR1C3, INHBC, YWHAQ, RUFY2, GLI4, KIR2DL4, PDE10A, MBD6, ITIH3, SORT1, STS, GLIPR1L1, KIF20B, POMP, SLC22A7, SEC14L4, COL7A1, OSBPL5, SIGLEC9, ADAMTS1, TFF3, SLC7A3, CENPV, WFDC3, SEM1, PELI2, HNRNPA2B1, TRDMT1, MDM4, KIAA1217, MARCKSL1, LAPTM4A, ITPRID2, XCL1, DLAT, DDX3Y, SLC7A11, CMC2, RAPGEFL1, RPS4Y1, MELTF, CHD9, ZNF257, PCGF5, CDC25A, PALLD, COL6A3, TCF7, TIMM23B, H3-3B, GOT1L1, PPM1D, KRTAP5-2, QSER1, GGA1, USP9Y, NEIL3, BCL11B, LRRN4, SPRED2, ANP32A, DBN1, OPRPN, CBX5, CTTN, TSPAN11, BATF3, HMGB3, ZNF736, UBASH3B, DNAJC9, ANOS1, EIF1AY, SMPD3, GAS7, KMT2A, FBLL1, CYP2F1, ALDH2, ZBTB12, PDZD9, GPR4, PLCH1, EPB41L2, CAPSL, GPRIN1, ZNF169

Column: DataSheet_2.doc-0-Gene_name
Caption: the pooled analysis of TCGA-PAAD and GTEx-pancreas databases were obtained ( Figure 1A , **Table S2**)  The differentially expressed MRGs by the pooled analysis of TCGA-PAAD and GTEx-pancreas  Click here for additional data file
Genes (47): CAPN2, EIF4E2, PFDN5, SMURF2, KIAA1217, ERAP2, CDK6, AP3M2, KIF23, PLEKHO1, GBP4, SORT1, CFP, LYST, BIN1, PABPC1, FUCA1, CD79B, BTG1, TRMT10C, ZBTB12, PNP, RNF213, PCMT1, GALNT7, FOXO1, SEMA3A, ITIH3, CD300A, MSI2, WFDC3, APOL3, COTL1, GGT1, RASSF2, MFNG, GIMAP2, PTGS1, FOXP1, SUSD3, CBX5, GIMAP8, DOCK9, EPSTI1, LAPTM4A, CORIN, CHD9

Column: DataSheet_2.doc-0-Gene_name_1
Genes (50): TMEM128, TFF3, CTSZ, AKR1C3, LPIN2, LRRN1, COL6A3, TOMM5, STS, RGS19, DLAT, EPB41L2, SMPD3, LITAF, LMO2, HMGB3, NFKBIA, LRRC8D, CERS2, BTN3A3, GPR4, TLK1, SOX4, RNFT2, KIF20B, GNAQ, TES, ANP32A, ECT2, CHSY1, KDM5D, LAMP3, CMC2, OSBPL5, AEBP1, CTSL, DNAJC9, COL1A2, TRIM69, CEPT1, CIB1, PLEKHA2, ZNFX1, TSPAN11, BCL11B, MLLT3, APRT, TCF7, S1PR1, RTN4

Column: DataSheet_2.doc-0-Gene_name_2
Genes (50): MARCKSL1, P4HA1, TFPI, CD1D, IL4R, NEK2, GYPC, PALLD, CNIH4, S100A6, INPP4B, COX7C, SPRED2, ARID5A, GJC1, BATF3, FZD1, HNRNPK, HNRNPA2B1, CTTN, DBN1, GXYLT2, UBALD2, FCGR2C, POMP, BAG3, CCR7, IMPACT, CNOT11, ALDH2, TPP2, SIGLEC9, SIRAL2, ZFAND6, RPLP2, BMS1, HOXA10, FLNA, EIF3K, PSME2, SEMA4C, RPS6KA3, IL12RB1, LIPA, ATP8B2, USP9Y, CD55, CBLB, LRRC8C, CENPV

Column: DataSheet_2.doc-0-Gene_name_3
Genes (46): S100B, GPRIN1, RPLP1, LILRA5, PDE4B, ELMO1, ATP10A, TUBA4A, CD27, RGS16, PCGF5, SPON1, ADGRB2, ADD3, MAF, UBASH3B, UPP1, COL7A1, IL27RA, SPCS2, RASA3, HLA-B, GNA15, ANOS1, NKIRAS1, FBLN7, CD48, LDLRAD3, DST, BACC1, RGS1, RAPGEFL1, RPL30, TSPAN14, YWHAQ, EEF1G, ANXA6, LPIN1, TNFRSF21, PLAC8, FBXO34, IFIH1, RSAD2, GPA33, MPZL3, HLA-G

Column: fonc-11-619517.nxml--Gene
Caption: BIN1, LAPTM4A, ERAP2, ATP8B2, FAM118A, RGS16, ELMO1, RAPGEFL1 as significant predictors of prognosis ( **Table 1**)  The 9 MRGs in the prognostic risk score by the LASSO multivariate Cox proportional hazards modelKIF23BIN1LAPTM4AERAP2ATP8B2FAM118ARGS16ELMO1RAPGEFL1
Genes (9): SIRAL2, BIN1, RAPGEFL1, ATP8B2, ELMO1, LAPTM4A, KIF23, RGS16, ERAP2
